Gene lists read by software from the paper's tables and supplementary files (Rummagene). Names were converted to human gene symbols, whatever the organism studied; row order is not kept.

Genes (6): CLOCK, CRY1, CRY2, PER2, PER1, BMAL1
Column: 12918_2015_Article_227.nxml--Characterized
Caption: We started our meta-analysis from the list of **1**  Data sources used in this studyBMAL1PER1PER2CRY1CRY2CLOCKNPASREV-ERB αREV-ERB βROR αE4BP4 (NFIL3)

Paper: PMC4650315
